Source: Rummagene, which extracts columns of genes from supplementary tables. Genes are given as human symbols even where the study used another organism, and not in the table's order.

Genes (403): H2AJ, TDG, CHD1, H2BC9, H3C10, TAF5, H2AZ1, APOBEC1, PHF1, KDM5D, NSD2, MTF2, H2AX, H2AB2, MACROH2A1, USF1, H3-4, YY1, EZH1, H3C3, ASXL2, TAF1, H2AC17, BAP1, EZH2, MIER2, TADA2B, KAT2A, EHMT2, SUV39H1, MACROH2A2, H2AC15, ARID5B, ACTL6A, NACC2, OGT, H2BW1, H3-7, BCL7A, TET1, GCNA, SMARCA4, H4C15, HDAC8, KMT5B, BRMS1, BRMS1L, APOBEC3A, H4C13, HAT1, STAG3, HDAC5, BRCA1, H4C12, SETD1B, ARID1A, H2AC20, PRKCD, H4C3, H2AB1, H4C5, SIRT1, H3C12, KAT8, SAP18, H2BC12, ACTB, APOBEC3C, RAD21, SAP30L, TAF12, METTL8, NAA60, ATM, FOXA1, FOXK2, NCOA1, H2BC17, MTA1, ARID4B, H3C14, H2AC6, EPOP, EPC2, SMC1B, KMT5A, NCAPH2, UTY, ALKBH2, MCRS1, RNF2, SMARCD1, H1-5, CBX4, GTF3C4, EPC1, TAF1L, H1-3, H2AC12, MTA3, KDM4B, SETMAR, RBBP7, SMARCD2, BPTF, APOBEC2, CDY2A, NFRKB, HELLS, SMYD1, AEBP2, CBX7, CHAF1B, KDM3A, H2BC1, H2AC25, NCOA3, NCAPG2, H2AC18, KDM2A, H2BC15, H3C8, FOXK1, SMARCC1, PRDM7, SETDB2, NCAPD2, KDM4A, KDM3B, SETD3, ASH1L, VPS72, BRD9, H4C7, TOP2B, NCR1, MBD3, MED24, CHD7, HMGXB4, HIPK4, SMARCE1, H1-4, TAF10, YY1AP1, PHF19, H2BC18, NSD1, NEK11, H4C1, INO80B, RSF1, H3C1, CHAF1A, KDM4C, CHD4, RPS6KA5, KDM5B, CHD5, MGMT, HDAC10, H2BC14, DOT1L, TOP1MT, H3C7, ELP3, ASH2L, SETDB1, RUVBL2, ERCC5, SUZ12, SMC3, PRDM16, H3-5, BCL11A, SRCAP, H1-2, HDAC3, PCGF2, SETD2, BCL11B, H4C4, PHF8, CCNA2, PHF2, BARD1, ATF7IP, HDAC2, HDAC1, CLOCK, CTCF, H2AC13, PCGF6, PDS5A, KDM5A, ASXL1, INO80, CHD2, FOS, NCAPG, KMT2E, CDK1, TADA1, HDAC4, TET2, HDAC6, CREBBP, H2BC21, PPM1D, DNMT3B, DPF1, CHD9, H2AC11, INO80E, H4C2, PRDM6, TFPT, SMARCC2, H3C13, TOP3B, KAT2B, H2BC13, TOP2A, REST, H4C11, ALKBH1, ARID4A, CDCA5, H1-1, KMT2D, DMAP1, AICDA, H3C6, BAZ2A, BCL7C, REC8, KAT7, TOP1, CBX8, H1-10, H2AC21, BAZ2B, HDAC9, MIER1, HDAC11, KAT6A, TAF9B, DNMT1, EHMT1, HDAC7, RIOX2, DNMT3L, STAG1, BACC1, DPY30, SALL1, KDM1A, H4C6, PRDM2, H1-6, WAPL, ACTR6, SAP30, SS18, SMARCA2, APEX1, ARID1B, H2AB3, GATAD2B, HEMK1, H2BC26, H2AC7, H3-3B, PHC3, H2BC3, KMT2A, TET3, SMARCA1, RUVBL1, SMYD3, ING3, H2AZ2, H2AC1, RB1, H1-7, BAZ1B, CDY1B, RCOR1, KAT14, STAG2, BMI1, DPF3, CDK2, RAD21L1, DNMT3A, CDY1, KDM6B, CHD6, TADA3, SMARCA5, SIN3A, NSD3, KDM7A, FTO, MAP3K12, KMT5C, DPF2, SMC4, JMJD6, H1-8, KAT5, H2BC5, KDM5C, CBX2, NCAPH, H2BW2, BCL7B, PHF10, PBRM1, EED, PHC1, KAT6B, ATF2, BAZ1A, SMC2, GNAS, MECOM, H2AC16, H2AC14, TRIM37, HMG20B, ELP4, EP300, ACTL6B, GATAD2A, UCHL5, JARID2, SUV39H2, PDS5B, H2AC19, SIN3B, ACTR5, KDM6A, BEND3, SUPT7L, H2BC12L, TOP3A, H2AC8, SIRT2, SETD1A, H4C9, KDM8, MBD2, H3C4, PHF21A, MTA2, ATRX, ACTR8, SMC1A, SMYD2, SETD7, CHD3, H2BC11, KMT2C, KDM1B, MTRR, H4C8, KMT2B, CECR2, H2AC4, CDY2B, H3-3A, H4C16, H3C11, TAF6L, CHRAC1, APOBEC3F, H3C15, SMARCB1, SMARCD3, H4C14, INO80C, TAF5L, KDM2B, NCAPD3, H3C2, RBBP4, POLE3, TAF9, H1-0, RBBP5, YEATS4, RPS6KA4, CHD8, MEN1, KDM4D, WDR5, PRDM9, PHC2, SUPT3H, SUDS3, RING1, HCFC1
Column: NIHMS1539805-supplement-SuppTables.xlsx-SupTable1-Supplementary_table_1
Caption: We compiled a list of 404 CRGs from literature review and gene ontology annotation (**Supplementary Table 1**)

Genes (310): MBD2, NACC2, PDS5A, H3C8, HMGXB4, NCR1, BAP1, RAD21, KDM3B, H1-10, H2AZ1, H2AC8, SIRT2, NCAPG2, UTY, MEN1, YY1, BAZ1A, NAA60, H1-1, KDM5A, GATAD2A, DOT1L, HMG20B, PRDM9, BRD9, DNMT3A, METTL8, MECOM, APOBEC3F, KAT2B, SMARCA4, H2BC11, RB1, APOBEC1, HDAC4, H2AC4, ELP4, BRCA1, H4C7, BAZ2B, H1-6, PRKCD, YY1AP1, SETD1A, WAPL, BPTF, CREBBP, SMARCE1, KDM4A, EED, KAT5, SMC3, H2AC6, KDM4B, MIER2, ASXL2, SALL1, KAT6B, H2AJ, H2BC5, HDAC3, CHD2, BAZ2A, HDAC7, TOP3B, BCL7A, TAF5, TRIM37, ING3, MTA2, HCFC1, H4C11, PHC1, SMARCC1, H3-4, MGMT, PCGF2, RUVBL2, ALKBH1, H2AC14, TAF9B, BCL7C, KDM5D, SMARCD1, SAP30L, SMARCA2, STAG3, KDM2A, H2AZ2, KDM6A, CLOCK, H4C13, SMARCC2, NSD1, SAP18, SUV39H2, POLE3, H4C8, H2AC15, KDM5B, MTRR, ACTL6A, SETD3, PHC3, SRCAP, NCOA3, BRMS1, H4C1, ASXL1, RUVBL1, H1-3, FOXK2, SMYD3, RNF2, MACROH2A2, CHD8, BCL11B, DNMT1, SMARCA5, SUPT3H, RCOR1, APEX1, JARID2, TOP2B, TAF6L, SAP30, ASH1L, HDAC5, MCRS1, KMT2D, H1-4, PRDM2, NSD3, H2AC25, KMT5A, TOP2A, PHF10, STAG1, KDM5C, SUZ12, TOP3A, NCAPH, RPS6KA5, KDM7A, H4C4, TOP1, UCHL5, PHF21A, BCL7B, H3C7, SMC1A, SETMAR, CBX4, EZH1, ACTB, PRDM16, SUV39H1, RPS6KA4, GTF3C4, CBX2, MACROH2A1, EHMT1, JMJD6, CDY1, SIRT1, CHD5, H2AC16, H1-2, OGT, CHAF1A, NCAPD2, REST, HAT1, ASH2L, EHMT2, CHD7, STAG2, RBBP7, H3C3, BAZ1B, HDAC9, CHD4, ATF2, CHD1, SMARCA1, MTA1, PDS5B, INO80B, H2BC17, PHF2, H3C6, H2AC17, EP300, HEMK1, PBRM1, RIOX2, SMARCD2, NCOA1, PHF1, PHF8, NSD2, TAF10, H2BC15, H2AX, MBD3, SIN3B, CDK2, EZH2, KMT2A, DNMT3B, FOS, H4C5, NCAPG, BCL11A, KAT2A, TADA3, TAF5L, SMC4, TDG, KDM4D, H2BC21, VPS72, ACTL6B, KAT8, KAT6A, CBX8, YEATS4, TFPT, RAD21L1, NEK11, H2BC12, SMARCD3, MTF2, H2BC12L, NFRKB, ACTR6, KDM4C, SMC2, DPF3, ACTR5, RBBP5, SUPT7L, KDM3A, MAP3K12, CHD3, TET3, CDK1, SETD1B, ATF7IP, TAF1, REC8, CHAF1B, RBBP4, HDAC2, SMYD2, BARD1, PPM1D, H2BC3, CHD9, KDM1A, ARID4B, H2BC13, SS18, FTO, H1-5, MED24, DNMT3L, H2BC9, ATRX, H3C1, SMARCB1, DPF2, ARID1A, ARID4A, ELP3, PHC2, CCNA2, TAF12, GNAS, H3C11, CTCF, NCAPH2, KMT5B, APOBEC3C, KDM6B, H2BC14, H3C2, ARID5B, HELLS, RING1, KMT2B, RSF1, H1-0, ATM, KDM8, NCAPD3, AICDA, SETD2, HDAC11, APOBEC2, KAT7, HDAC6, H3-3A, ACTR8, ERCC5, SETDB1, CBX7, DPF1, HDAC1
Column: NIHMS1539805-supplement-SuppTables.xlsx-SupTable4-Unnamed_2; NIHMS1539805-supplement-SuppTables.xlsx-SupTable5-Unnamed_2; NIHMS1539805-supplement-SuppTables.xlsx-SupTable6-Unnamed_2; NIHMS1539805-supplement-SuppTables.xlsx-SupTable7-Unnamed_2; NIHMS1539805-supplement-SuppTables.xlsx-SupTable8-Unnamed_2; and 1 more
Caption: We compiled a list of 404 CRGs from literature review and gene ontology annotation (**Supplementary Table 1**)

Paper: PMC7220800
